Paper: PMC9950623
Gene lists read by software from the paper's tables and supplementary files (Rummagene). Names were converted to human gene symbols, whatever the organism studied; row order is not kept.

Column: Table_1.xlsx-Table_S3-Table_S3_The_65_DEGs_in_UC_and_controls
Caption: Click here for additional data file
Genes (60): ABCG2 ADH1C AQP8 AQP9 BCL2A1 CCL11 CCL2 CHI3L1 CHP2 CLDN8 CWH43 CXCL1 CXCL11 CXCL6 CXCL8 CXCL9 DEFA5 DEFA6 DEFB4A DHRS11 DMBT1 DUOX2 DUOXA2 FCGR3B FGR GREM1 GUCA2A GUCA2B HCAR3 HMGCS2 IDO1 IL13RA2 IL1B LCN2 MMP1 MMP10 MMP12 MMP3 MMP9 MS4A12 MT1M OLFM4 PCK1 PI3 PROK2 REG1A REG1B S100A12 S100A8 S100A9 SERPINA3 SLC26A2 SLC30A10 SLC51A SLC6A14 TCN1 TIMP1 TNIP3 TRPM6 UGT2A3
